Paper: PMC7191303
Gene lists read by software from the paper's tables and supplementary files (Rummagene). Names were converted to human gene symbols, whatever the organism studied; row order is not kept.

Column: fphys-11-00389.nxml--Enzymes
Caption: and neonatal cardiac development, and this has been validated by multiple lines of evidence (**Tables 2**)  Cardiac output of the Hippo–YAP1/TAZ pathway in cell and animal modelsYAP1WWTR1 (TAZ)WW45SAV1RASSF1AMST1/2MST1LATS2LATS1/2
Genes (10): KITLG, NLK, OGT, OTUD1, PPP1CA, PRP4K, SETD7, SKP2, USP9X, YES1

Column: fphys-11-00389.nxml--Gene
Genes (5): LATS2, MST1, RASSF1, SAV1, YAP1
